Source: Rummagene, which extracts columns of genes from supplementary tables. Genes are given as human symbols even where the study used another organism, and not in the table's order.

Genes (35): ATG10, ATG101, ATG12, ATG13, ATG14, ATG16L1, ATG3, ATG4B, ATG4D, ATG5, ATG7, BECN1, BECN2, FOXO1, ING1, MAP1LC3A, MAP1LC3B, MAP1LC3C, MITF, MTOR, PIK3C3, PIK3R4, PINK1, PRKAA2, RAB7A, RB1CC1, SH3GLB1, SKP2, TBC1D5, ULK1, ULK2, USP10, USP13, UVRAG, WASHC1
Column: pnas.2407745121.sapp.pdf-2-Core_Genes

Genes (16): APEX1, ATG16L1, ATG3, FYCO1, GABARAP, GABARAPL1, GABARAPL2, MAP1LC3A, MAP1LC3B, MAP1LC3C, OPTN, SQSTM1, TMEM59, TOLLIP, WIPI1, WIPI2
Column: pnas.2407745121.sapp.pdf-2-cargo_recognition__and_selectivity_genes

Genes (15): ATG101, ATG13, DAPK3, MAP1LC3C, PRKAA1, PRKAA2, RAB1A, RB1CC1, RPS6KB1, RPS6KB2, RPTOR, TBC1D5, ULK1, ULK2, ULK3
Column: pnas.2407745121.sapp.pdf-2-Induction_genes

Genes (33): ATG10, ATG12, ATG14, ATG16L1, ATG3, ATG5, ATG7, BAD, BAK1, BAX, BCL2, BCL2L1, BECN1, BECN2, BIK, BNIP3, FOXO1, GABARAP, GABARAPL1, GABARAPL2, MAP1LC3A, MAP1LC3B, MAP1LC3C, PIK3C3, PIK3CB, PIK3R4, PRKAA2, TECPR1, TOLLIP, UVRAG, WDFY3, WIPI1, WIPI2
Column: pnas.2407745121.sapp.pdf-2-nucleation__assembly_genes

Genes (37): ACBD5, BAD, BAG3, BAG5, BAK1, BAX, BCL2L1, BCL2L10, BCL2L11, BCL2L14, BCL2L2, BID, BNIP3, BNIP3L, FBXO7, FUNDC1, GABARAP, GABARAPL2, HDAC6, HSPB8, LRRK1, LRRK2, NBR1, OPTN, PACRG, PACRGL, PARK7, PRKN, RAB12, RNF41, SNCA, SQSTM1, TBC1D17, TBK1, TOLLIP, TRAF6, WDFY3
Column: pnas.2407745121.sapp.pdf-3-ATG4C

Genes (14): ATG4A, ATG4C, ATG4D, FYCO1, MAP1LC3A, MTOR, NBR1, OPTN, SIRT1, SQSTM1, TBC1D5, ULK1, VTI1A, VTI1B
Column: pnas.2407745121.sapp.pdf-3-ATG4B

Paper: PMC11725864
